Paper: PMC7695835
Source: Rummagene, which extracts columns of genes from supplementary tables. Genes are given as human symbols even where the study used another organism, and not in the table's order.

Column: 41598_2020_Article_74521.nxml--Compound
Caption: affinities using radio-labelled assays and BRET (K5 < K17 < K18 < MRS 1220—Table **6**)  Binding of K5, K17, K18 and MRS 1220 to the A3R orthosteric binding areaSchild analysisfMRS 1220K5K17K18
Genes (8): KRT10, KRT1, KRT18, KRT32, KRT17, KRT23, KRT25, KRT20
